Paper: PMC12847267
Gene lists read by software from the paper's tables and supplementary files (Rummagene). Names were converted to human gene symbols, whatever the organism studied; row order is not kept.

Column: fimmu-16-1723270.nxml-Table_4-Target_antigen
Genes (5): ALK CD19 ERBB2 MSLN GPC3
